Paper: PMC5768803
Source: Rummagene, which extracts columns of genes from supplementary tables. Genes are given as human symbols even where the study used another organism, and not in the table's order.

Column: 41598_2017_17735_MOESM3_ESM.xls-turquoise-WGCNA_Gene_Cluster
Caption: S2 Table
Genes (94): ACTR10 AIFM1 AKAP8 ALDH1B1 ANKRD37 ARID2 ARIH1 ASTL BCAS2 BTBD19 BTG3 C6orf47 CBX1 CCNL1 CFAP210 CHD1 CLK1 CREM CWC25 DENND4A DHX36 DNAJC27 DUSP8 DYNLT4 EIF5 ETV3 GADD45A GLI1 GRSF1 GTF2B HBP1 IKZF5 JMJD1C KBTBD2 KMT5C MARCHF6 MED21 MED6 MPZL3 MRPL15 MRPL19 NAF1 NECAP1 NFKBID NR1H2 NSL1 NUP153 OGG1 OSER1 PER1 PIP4P1 PLK3 POLR1C POU2F1 PPP1R18 PPRC1 PTBP2 QRICH1 RBBP4 RCE1 RGCC RICTOR RNF103 RNF170 RNMT SELENOK SFPQ SLC23A1 SLC38A2 SLC5A6 SMURF1 SNX17 SPAG4 STK35 SUPV3L1 TAMALIN TM2D3 TMEM88 TP53INP2 TRAF4 TRMO TTL USP42 VASN VCPKMT YJU2 YPEL5 ZBTB11 ZC3H12A ZNF165 ZNF331 ZNF432 ZNFX1 ZPR1

Column: 41598_2017_17735_MOESM3_ESM.xls-red-WGCNA_Gene_Cluster
Caption: S2 Table
Genes (88): ABCA5 ACAD11 AGAP6 AGER ANKRD11 ANKRD23 ANKS3 ANKZF1 AP1G2 ARHGEF1 BIVM-ERCC5 BRD9 CAPRIN2 CAPS CCNL2 CELF6 CENPT CEP290 CEP95 CFAP44 CHKB CLASRP CLK4 CNTRL CPT1B CUL9 DMTF1 DNAH1 DNHD1 EGFL8 EIF4A2 ELMO3 ENO3 ERCC3 EXOSC2 FAM193B FASTK FNBP4 GIGYF1 GSDMB IL11RA ILKAP ITGA10 MAP3K12 MIGA2 MMS19 MYH3 NAA16 NEMF NEURL4 NKTR OGA PABPC1L PEX1 PIDD1 PIGG PILRB PLA2G4B PLA2G6 PRPF3 PRPF38B PRPF39 PTCD3 RASGRP2 RBM5 RHOT2 SAP25 SEC31B SFI1 SGSM2 SNRNP70 SP140L SPSB3 SRSF11 SZT2 TAF1C TEPSIN TPP2 TRMU TUBGCP6 UHRF2 WDR59 YJU2B YTHDC2 ZBTB40 ZMAT1 ZNF335 ZNF692

Column: 41598_2017_17735_MOESM3_ESM.xls-black-WGCNA_Gene_Cluster
Caption: S2 Table
Genes (97): ACSL4 ANKRD50 APBB1 ARHGEF18 ASAH1 ATG3 ATP6V1A AXIN2 CAMK4 CAPZA2 CASP1 CCPG1 CD28 CDKN2AIP CDR2 CFAP36 CHST15 CNST COQ2 CORO1C CTSS DHRS7B DOCK9 EEIG1 ENO2 FGL2 FGR FLT3LG FOXP1 HABP4 HCK HECA HMCES IL24 INPP1 ITGA6 ITK ITPKB LEF1 LEPROTL1 LMTK3 LRIG1 MEFV METTL16 MFSD1 MGAT4A MLLT3 MTA3 MYO1F NADK NCF2 NLRC4 NPM1 NR3C2 PACS1 PCTP PHF1 PIK3AP1 PIK3IP1 PPARD PRDX3 PRPS1 PSEN1 RALB RAPGEF6 RASGRF2 RCAN3 RHOH RPS27 S1PR1 SATB1 SCML4 SFMBT1 SIGLEC9 SLC25A38 SMG6 SMYD5 SOD1 SPTBN1 SPTLC2 STK3 SUOX SYNGAP1 TCF20 TESPA1 TLE2 TNFRSF1B TNRC6C TRIQK UXT VEGFB VMP1 WNT7A ZBTB25 ZC3HAV1 ZEB1 ZFYVE9

Column: 41598_2017_17735_MOESM3_ESM.xls-green-WGCNA_Gene_Cluster
Caption: S2 Table
Genes (96): ABCD2 ANKH ANKS6 ANP32B ATOSB ATP8B2 BCL11B CBX7 CD3D CD3E CD96 CEP120 CLPP CYFIP2 CYRIA DOK3 EEF1B2 EEF1D EEF1G EIF3D EVL FCMR GIPC1 GTF3A HINT1 IKZF1 JADE2 LAT LCK LDHB LIME1 LOC728743 MARCHF9 MLLT6 NCK2 NOP53 NUDT16L1 NUMB OCIAD2 OPTN OXCT1 PEBP1 RPL10 RPL11 RPL13A RPL17 RPL19 RPL23A RPL3 RPL30 RPL31 RPL32 RPL34 RPL35 RPL4 RPL5 RPL6 RPL7A RPLP0 RPLP2 RPS12 RPS19 RPS20 RPS25 RPS27A RPS29 RPS3 RPS6 RPS6KC1 RPS7 RPS8 RPSA RPSA2 SBF2 SEPTIN1 SKAP1 SLAIN1 SLC2A4RG SLC38A1 SNRPD2 SNRPN SRGAP2 SRSF8 SSR2 STAT5B STMN3 SVIP TC2N TCF7 TFEC TLE5 UBASH3A URI1 USP32 WDFY3 ZNF507

Column: 41598_2017_17735_MOESM3_ESM.xls-cyan-WGCNA_Gene_Cluster
Caption: S2 Table
Genes (99): ACOX2 AJAP1 APP ASPNAT BAHCC1 BEND6 CA8 CADM4 CCDC50 CDH1 CIB2 CLCN5 CLEC4C COBL COL24A1 CRYM CUX2 CYYR1 DACH1 DCANP1 DLGAP3 DNASE1L3 DOCK1 DPPA4 DRD4 DSG2 EGLN3 EPHA2 EPHB1 FHIP1A FLT3 GAS6 GUCY2D IDH3A IRF8 KCNA5 KCNK10 KDM8 KIRREL3 KRT5 LAMP5 LAPTM4A LILRA4 LRRC26 MAP1A MMP15 NECTIN1 NOTCH3 NOTCH4 NREP NRP1 OPN3 P2RY14 P2RY6 P3H2 PACSIN1 PALD1 PAPLN PCDHGC3 PFKFB2 PHEX PLCG1 PLD4 PLVAP PMP22 PPM1J PPP1R14B PROC PTK7 PTPRS RASSF8 RHEX RIMS3 SCAMP5 SCML2 SCN9A SCT SERPINF1 SERPINF2 SH3BP4 SHD SLC12A3 SLC41A2 SLC4A3 SLC7A11 SMPD3 SOX4 SPNS3 SPRED2 TCF4 TIFAB TLR9 TNFRSF21 TPM2 TSPAN13 TTC39A VASH2 ZFAT ZNF469

Column: 41598_2017_17735_MOESM3_ESM.xls-yellow-WGCNA_Gene_Cluster
Caption: S2 Table
Genes (98): ACP3 ACSL4 ALDH3B1 ANKRD50 APLP2 ASAH1 ATP6V1A BCKDK BLVRB CCDC149 CD300LF CD68 CFP CNTLN COLGALT1 CORO1C CPPED1 CTSB CTSS CTSZ CYBB CYFIP1 DUSP3 EIF4EBP1 EMILIN2 FCGR2A FGL2 FUCA2 GALK1 GLB1 GLT1D1 GNB4 GNS GRN HCK HGF HK3 HNMT IRAK3 KIAA0513 LILRA2 LILRB2 LILRB3 LPCAT2 LTBR MAP3K20 MCTP1 MEFV MPEG1 MS4A6A NACC2 NAGA NCF2 NFAM1 NKIRAS2 NPL P2RY13 PCTP PFKFB4 PGD PILRA PLPPR2 PRDX3 PRKACA PSAP PYCARD RAB31 RAB32 RALB RASGRP4 RILP RNF130 RP2 RXRA SCARB2 SERPINA1 SIGLEC9 SIRPA SKAP2 SLC25A38 SLC31A1 SLC7A7 SLC8A1 SORT1 STK3 TALDO1 TBXAS1 TIMP2 TLR8 TMEM164 TNFRSF1B TNFSF13 TNFSF13B TRIQK TTYH3 TYROBP ZBTB47 ZDHHC7

Column: 41598_2017_17735_MOESM3_ESM.xls-pink-WGCNA_Gene_Cluster
Caption: S2 Table
Genes (99): ABHD5 ACSL1 ACTR1B ADD3 AGAP2 APBA3 ARL8B ARMCX1 ATOSB ATP2A3 BACH1 BAZ1B C5AR1 C9orf72 CCT7 CERT1 CLEC7A CXCL16 CYFIP2 CYRIA DHRS13 DRC2 ETS1 ETS2 FFAR2 FGD6 GAS2L3 GLUL GNG5 GPR84 GTF3A HDAC1 ICAM1 INSR JADE2 JAG1 LAT LCK LIPN LOC728743 MAFB MICAL2 MID1IP1 N4BP1 NHS NLRP3 NR2C2AP NR6A1 NUBP2 OPTN OXCT1 PICALM POLR3GL PSIP1 PSMC5 PTPRCAP PTPRE RBBP7 RBL2 RCOR1 RELT REXO4 RIC8B RNF217 RPL10 RPL13A RPL3 SARM1 SDCBP SENP3 SETD7 SKAP1 SLC15A3 SLC22A4 SLC49A4 SNRPN SOD2 SRGN SSR2 SSRP1 STAT5B STX11 STX12 SYNRG TASL TET3 TLE5 TLR2 TNFAIP8 TREM1 UBE2D2 UBTF USP32 VPS37C WDFY3 YBX3 ZMIZ1 ZNF697 ZNF84

Column: 41598_2017_17735_MOESM3_ESM.xls-purple-WGCNA_Gene_Cluster
Caption: S2 Table
Genes (97): ABCA2 ABCB1 ABHD17A ADGRG1 ADGRG5 AGAP1 AJM1 APMAP APOBEC3H ARHGEF28 ATP1A3 ATP2B4 B3GAT1 BFSP1 C12orf75 C1orf21 CACNA2D2 CCL5 CD8A CHST10 CHST12 CST7 CTSW DLG3 DNAJC1 EIF5A2 ENPP4 ENPP5 EOMES F2R FAM53B FCRL6 FGFBP2 FZD4 GALNT10 GFI1 GLB1L2 GNG2 GZMA GZMH GZMM HCST HENMT1 HOPX IL12RB1 ITPRIPL1 JAKMIP2 KIAA1671 KLRD1 KLRG1 KLRK1 LLGL2 MATK MRPL10 MXRA7 MYBL1 MYO6 NCALD NKG7 PAK6 PDGFD PDZD4 PIP4K2C PLEKHF1 PPP2R2B PPP2R5C PROCR PRR5 PRR5-ARHGAP8 PRR5L PRSS23 PTCH1 PYHIN1 RAB11FIP5 RAP2A RGS9 RUNX3 S1PR5 SAMD3 SBK1 SLAMF7 SLC4A4 SOX13 SSBP4 STOM SYNE1 SYNE2 SYT11 TBX21 TFDP2 TGFBR3 TPST2 TSEN54 TTC16 TTC22 YPEL1 YWHAQ

Column: 41598_2017_17735_MOESM3_ESM.xls-salmon-WGCNA_Gene_Cluster
Caption: S2 Table
Genes (96): ABCB1 ADAMTS1 ADGRB2 ADGRG1 ADGRG5 AJM1 AKAP5 AKR1C3 APMAP ARHGEF25 ARK2C ARVCF B3GAT1 B4GALT6 BAALC BNC2 C1orf21 CAPN5 CCNB3 CCNJL CD160 CD244 CERCAM CHST2 CIMAP2 CLIC3 CMKLR1 COL13A1 COPZ2 CXCR1 CXCR2 DENND2B DGKK DLG5 DTHD1 EFHD2 ELOVL6 ENPP5 ERBB2 FAT4 FEZ1 FGFBP2 FKBP10 FSD1 FZD4 GK5 GNAL GNGT2 GNPTAB GZMB HAVCR2 IGF2R IGFBP7 IL18RAP IL2RB KIFC3 KIR2DL1 KIR2DL3 KLRD1 KLRF1 LDB2 LIM2 LINGO2 LRRC43 MCTP2 MLC1 NCAM1 NCR1 NCS1 NKG7 NMUR1 NRXN2 OSBPL5 PAFAH2 PAK6 PCDH1 PDGFD PDGFRB PODN POFUT4 PRF1 PRSS23 PTGDR PTGDS RHOBTB3 RTKN S1PR5 SH2D1B SLC15A4 SLCO4C1 SPON2 ST3GAL4 TBC1D31 TBX21 TTC38 YPEL1

Column: 41598_2017_17735_MOESM3_ESM.xls-greenyellow-WGCNA_Gene_Cluster
Caption: S2 Table
Genes (95): ABCB4 BACE2 BANK1 BCAR3 BCL11A BCL7A BEND4 BLK BLNK BTLA CD19 CD200 CD22 CD24 CD37 CD72 CD79A CD79B CDCA7L CDK14 CLCN4 CLEC17A CNR2 COBLL1 COL19A1 COL4A4 CPNE5 CR2 DENND5B DPF3 DTX4 DYNC2I2 E2F5 EBF1 ENAH FBXO10 FCER2 FCRL1 FCRL2 FCRL5 FCRLA GGA2 GNG7 HLA-DOB IFT57 ILDR1 KCNH8 KHDRBS2 LAMA5 LAMC1 LARGE1 LARGE2 LCN10 MACC1 MACROD2 MAP2 MICAL3 MOXD1 MS4A1 NIBAN3 OSBPL10 P2RX5 PALM2AKAP2 PAWR PAX5 PCDH9 PEG10 PKIG PLEKHG1 PLPP5 PNOC POU2AF1 PTPRK RALGPS2 RASGRP3 RHPN2 RUBCNL SCN3A SEMA4B SIPA1L3 SMC6 SNX22 SPIB STAP1 STRBP SWAP70 SYBU SYNPO TCL1A TNFRSF13B TSPAN13 UGT8 VPREB3 ZNF608 ZNF860

Column: 41598_2017_17735_MOESM3_ESM.xls-magenta-WGCNA_Gene_Cluster
Caption: S2 Table
Genes (97): ABLIM3 ACRBP ACSBG1 AKAP19 ALOX12 ARHGAP6 ARMC3 BEND2 BMP6 CABP5 CALD1 CAVIN2 CFAP161 CLDN5 CLU CMTM5 CTDSPL CTTN DNM3 EGF EHD3 ELOVL7 ESAM F2RL3 FAXDC2 GATA1 GFI1B GMPR GNAZ GNG11 GP1BB GP9 GUCY1B1 H2AC6 ITGA2B ITGB3 ITGB5 LGALSL LTBP1 LY6G6F MFAP3L MFSD2B MMRN1 MPIG6B MPL MTURN MYL9 MYLK NRGN NT5M PARD3 PBX1 PCSK6 PCYT1B PDE5A PEAR1 PF4 PGRMC1 PKHD1L1 PLOD2 PLXNB3 PPBP PRKAR2B PROS1 PRTFDC1 PTCRA PTGS1 PTPRF RGS6 RHOBTB1 SELP SEPTIN5 SH3BGRL2 SH3TC2 SLC24A3 SLC6A4 SMOX SPARC SYTL4 TAL1 TDRP TGFB1I1 TMEM40 TNFSF4 TPM1 TRAPPC3L TREML1 TRIM58 TSPAN9 TTC7B TUBA8 TUBB1 VEPH1 VIL1 VWF WASF3 XK

Column: 41598_2017_17735_MOESM3_ESM.xls-tan-WGCNA_Gene_Cluster
Caption: S2 Table
Genes (99): ANLN ASPM AURKB BIRC5 BUB1 BUB1B CAV1 CCNA2 CCNB1 CCNB2 CCNF CDC20 CDC25A CDC45 CDC6 CDCA2 CDCA3 CDCA5 CDCA7 CDCA8 CDK1 CDKN3 CDT1 CENPA CENPE CENPF CENPM CEP55 CHEK1 CIT CKAP2L CLSPN DEPDC1B DIAPH3 DLGAP5 DTL E2F7 E2F8 ESCO2 ESPL1 EXO1 FOXM1 GINS1 GINS2 GINS4 GLDC GTSE1 HASPIN HJURP HMMR JCHAIN KIF11 KIF14 KIF15 KIF18B KIF20A KIF2C KIF4A KIFC1 KNL1 MCM10 MCM2 MCM4 MELK MKI67 MYBL2 NCAPG NCAPH NEK2 NUSAP1 OIP5 ORC1 PCLAF PKMYT1 PLK1 PLK4 POLE2 POLQ RAD51 RRM2 SHCBP1 SKA1 SKA3 STIL STMN1 TEDC2 TICRR TK1 TNFRSF17 TOP2A TPX2 TRIP13 TROAP TSHR TTK TYMS UBE2C UHRF1 ZWINT

Column: 41598_2017_17735_MOESM3_ESM.xls-blue-WGCNA_Gene_Cluster
Caption: S2 Table
Genes (94): AKIRIN2 ARL5B BRD3OS BTBD19 C17orf107 CCRL2 CCT7 CDPF1 CIMAP1C CNPY2 CTNNB1 CWC25 CXCL3 DCAF10 DCAF17 DCK DDX19A DDX21 DYNLT4 ETF1 FCAR FEM1C FLAD1 FOSL1 FOSL2 GIMAP6 GLA GLT8D1 GZF1 HIF1A HNRNPUL2 HSD11B2 ICAM1 ICE2 IER3 IL16 IL1B IRGQ JARID2 KBTBD3 KDM6B L2HGDH MAFG MCL1 METRNL MRPS16 MTFMT MYADM NAMPT NCK1 NECAP1 NELFB NFE2L2 NFKBID NOCT NUDT21 OLR1 OR2B11 PEX19 PGAM5 PHACTR1 PHB1 PIGA PIGC PKN2 PPIF PTX3 PYM1 RAPGEF2 RASGEF1B RBPJ RILPL2 RRP12 SAP30L SEPTIN9 SET SF3B3 SLC19A2 SPATA2L TAF13 TASOR TMEM88 TP53INP2 TREM1 UGP2 USP3 WDR46 ZNF124 ZNF174 ZNF48 ZNF568 ZNF623 ZNF71 ZNF792

Column: 41598_2017_17735_MOESM3_ESM.xls-brown-WGCNA_Gene_Cluster
Caption: S2 Table
Genes (93): AHCYL1 AKAP8 ARID5A ARIH1 ARMC6 ATXN7 B3GALT4 BCAS2 BCLAF1 BTG3 C6orf47 C7orf25 CAP1 CCDC126 CCNL1 CCR2 CHTF8 CLASP1 CLK1 COX15 DCAF7 DCPH1 DDX24 DENND4A DNAJC27 EIF1 EMD FPGT GADD45A GCNT1 GID4 GLRX HOMEZ IKZF5 KANSL2 KAT6B KDM3A KEAP1 KIAA2013 KRR1 MARCHF6 MCMBP ME2 MED21 MKKS MR1 MRPL15 MRPL19 NBR1 NFE2L1 NUP153 NUP62 ORAI3 PCMT1 PIP4P1 POFUT1 POLR1C QNG1 QRICH1 RAB10 RAB7A RALGAPA1 RBM38 RICTOR RLF RNF103 RPE RSRC2 SBDS SCAF8 SEC23IP SELENOK SF1 SNX1 SNX18 STK35 SUPV3L1 TCAIM TFCP2 THUMPD1 TIPE2 TOE1 TOR1A TRIM39 TRMO TSPYL2 TTL TUT4 VCPKMT WBP11 WBP1L ZMYND8 ZNF432

Column: 41598_2017_17735_MOESM3_ESM.xls-grey-WGCNA_Gene_Cluster
Caption: S2 Table
Genes (98): ABT1 ANKFY1 ARB2A ARHGAP35 ARMCX3 ATP1A3 BRAT1 BRF2 C2CD5 C3orf38 C8orf33 CHCHD3 CKAP5 CLASP2 CNNM2 CWC22 DARS2 DCTN3 EDC4 EIF2B4 ELK1 EXOSC10 FAM53B FBXO25 FEM1B FLCN FOXN3 GATAD2A GDI1 GFM2 GOLGA2 GRIPAP1 HECTD3 HPS5 KBTBD4 KHDC4 KPNA3 LARP4B LLGL1 MAPKAP1 MLKL MMP24 MON2 MOSPD3 MRPL18 MRPL44 MZT1 NAXE NIP7 NPEPPS NSUN2 NUP58 NUP85 PEX39 PGBD3 PORCN PPFIA1 PSMC6 RBM4B RBMXL1 RNF26 RPUSD2 SCFD1 SELENOI SLC38A9 SMG9 SNRPA SP3 STK38 SUMO3 SUV39H1 SZRD1 TADA2B THAP12 TOMM20 TRAF6 TRIM59 TRMT1L TYK2 UBA6 UBE2G1 UBE2G2 UBE4A USP19 USP38 UTP6 VCPIP1 VPS50 WASHC4 YKT6 ZBTB2 ZBTB39 ZFYVE26 ZNF408 ZNF639 ZNF805 ZNF853 ZRANB1
